Source: Rummagene, which extracts columns of genes from supplementary tables. Genes are given as human symbols even where the study used another organism, and not in the table's order.

Genes (19): STAG2 CTNNB1 ERBB2 CUL1 AKT1 FBXW7 CDKN2A FGFR3 PTEN BRAF HRAS EGFR ACTB PIK3CA TP53 U2AF1 TERT KDM6A KRAS
Column: 40169_2020_257_MOESM1_ESM.docx-3-Gene; 40169_2020_Article_257.nxml--Gene; 40169_2020_Article_257.nxml--Supernatant
Caption: Cancer Genome, CIViC, and PubMed databases were screened for selecting bladder cancer-related genes. The **1**  Additional file 1: Table S1. Primers list. Table S2. Average of unique reads for each sample. Table S3. The diagnostic parameters for the diagnostic model with increasing numbers of genes used. Table S4. AUC values for each gene, in discriminating cancer from controls. Table S5. Basic information of 12 false-negative samples. Table S6. The results of a consistent comparison in different cancer stage. Table S7. The results of a consistent comparison in different gender. Table S8. The results of a consistent comparison in different age. Table S9. The results of a consistent comparison for 5-gene model (Supernatant) and 7 gene model (Sediment)

Paper: PMC6960275
